Gene lists read by software from the paper's tables and supplementary files (Rummagene). Names were converted to human gene symbols, whatever the organism studied; row order is not kept.

Genes (32): AATF, BCL2L11, BCL2L1, ATF4, BCAP31, ASAH2, BCL2L14, BDKRB2, BCLAF1, BCL2L12, ARHGEF2, AR, BCL3, BCL2L2, BAD, ATP2A3, ARRB2, BCL2L10, BAG3, BBC3, ATM, BAG6, ACAA2, AGTR2, AVP, BCL2A1, AKT1, ATP2A1, ACKR3, BCL10, ATF3, BAG5
Column: 41598_2025_87982_MOESM1_ESM.pdf-1-Apoptosis

Genes (46): CHMP4C, BAX, NOD1, NLRC4, GSDMC, IRF1, GSDMB, CASP8, AIM2, GSDMD, NLRP2, CASP6, NLRP1, NLRP7, PLCG1, TNF, NLRP3, CYCS, CHMP2B, CASP5, CASP3, CHMP2A, CASP4, CHMP3, SCAF11, CHMP4A, PYCARD, CASP9, CHMP4B, IL1A, ELANE, IRF2, IL18, TP63, CASP1, IL1B, GPX4, TP53, NLRP6, HMGB1, GSDME, PJVK, PRKACA, GZMB, CHMP6, CHMP7
Column: 41598_2025_87982_MOESM1_ESM.pdf-1-Pyroptosis

Genes (42): ACO1, HMOX1, AKR1C1, FTMT, DPP4, ALOX5, EMC2, G6PD, AKR1C2, ACSL5, CYBB, ACSL6, GCLM, CD44, FTH1, ACSL1, ATP5MC3, CS, GPX4, ALOX15, GLS2, ATG5, FANCD2, ALOX12, ATG7, HSPB1, GSS, CISD1, GCLC, ACSL4, CARS1, AIFM2, HMGCR, CP, FADS2, HSBP1, ACSF2, CBS, ACACA, CRYAB, GOT1, ACSL3
Column: 41598_2025_87982_MOESM1_ESM.pdf-1-Ferroptosis

Genes (48): AUP1, ATP6V1B2, BNIP3, ATP6V1D, ATG14, BAD, ATP6V0E1, ATP6V0D2, ATG13, BECN1, AMBRA1, ATP6V1H, ATG5, ATP6V0D1, ADRA1A, ATM, C9orf72, ATG2B, ATP6V0E2, ABL2, ATG2A, ATP13A2, ATP6V1E2, ATP6V1G1, BMF, BCL2, ATP6V1E1, ACER2, ATP6V0C, AKT1, ATF6, ATP6V0B, BOK, ATP6V1C2, BNIP3L, ABL1, ADRB2, ATP6V0A2, ATP6V1C1, ATG7, ATP6V1G2, ATP6V1A, BCL2L11, ATP6V0A1, CALCOCO2, ATG101, ATP6V1B1, BAG3
Column: 41598_2025_87982_MOESM1_ESM.pdf-1-Autophagy

Genes (42): IL1A, IL1B, TNFRSF1A, BAX, GLUD2, IFNGR2, CASP1, IFNGR1, TLR3, IFNAR2, HSP90AA1, VDAC1, RIPK1, IFNAR1, IFNG, FAS, GLUD1, IRF9, BID, CAPN2, TRAF2, JAK2, PPIA, IFNB1, CAMK2B, BCL2, CASP8, FADD, CFLAR, STAT3, TNFRSF10B, TRPM7, TNFSF10, TNFRSF10A, TNF, AIFM1, FASLG, TRADD, FTH1, XIAP, ALOX15, CAPN1
Column: 41598_2025_87982_MOESM1_ESM.pdf-1-Necroptosis

Genes (12): LIAS, CDKN2A, ATP7B, GCSH, PDHB, DLD, ATP7A, GLS, MTF1, DLAT, LIPT1, FDX1
Column: 41598_2025_87982_MOESM1_ESM.pdf-1-Cuproptosis

Genes (24): ACTN4, NUBPL, DSTN, NDUFA11, NDUFS1, IQGAP1, OXSM, TLN1, MYH9, MYL6, LRPPRC, PDLIM1, SLC3A2, ACTB, FLNA, MYH10, SLC7A11, FLNB, CD2AP, GYS1, NCKAP1, INF2, RPN1, CAPZB
Column: 41598_2025_87982_MOESM1_ESM.pdf-1-Disufidptosis

Genes (6): AIFM1, HSPA1A, RNF146, OGG1, ADPRS, MIF
Column: 41598_2025_87982_MOESM1_ESM.pdf-1-Parthanatos

Genes (12): RHOA, RUBCN, UVRAG, ATG7, CDC42, ATG5, MYH14, CDH1, CTNNA1, BECN1, RNF146, CYBB
Column: 41598_2025_87982_MOESM1_ESM.pdf-1-Entotic_cell_death

Genes (7): MMP1, MPO, CAMP, ELANE, MIA, SLC8A1, PADI4
Column: 41598_2025_87982_MOESM1_ESM.pdf-1-Netotic_cell_death

Genes (44): ATP6V0B, ATP10B, AP4S1, BLOC1S1, AGA, BORCS6, ARL8B, ARSB, ATP13A2, ATP6V0A4, BTK, AP3D1, ARSA, ASAH1, AP3M1, ATP6V1H, ADGRE2, AP4B1, ABCA2, AP1S3, AP3S1, AP1M2, AP4E1, FERRY3, ACP5, ACP2, ARSG, BLOC1S2, BORCS5, AP1S2, ATP6V0A1, AP1S1, AP1B1, AP3B1, BLK, AP3S2, AP3M2, ATP6V0C, ATP6AP1, ARF1, AP3B2, AP1M1, ABCB9, AP1G1
Column: 41598_2025_87982_MOESM1_ESM.pdf-1-Lysosome-dependent_cell_death

Genes (7): IKBKG, NFKBIA, IKBKB, NFKB1, CA9, RELA, CHUK
Column: 41598_2025_87982_MOESM1_ESM.pdf-1-Alkaliptosis

Genes (24): SLC30A1, SLC39A3, SLC39A2, SLC39A6, SLC39A7, SLC30A7, SLC30A6, SLC39A8, SLC39A12, SLC30A2, SLC39A1, SLC39A9, SLC39A14, SLC30A3, SLC30A10, SLC30A8, SLC39A10, SLC39A13, SLC30A4, SLC39A4, SLC39A5, SLC30A5, SLC30A9, SLC39A11
Column: 41598_2025_87982_MOESM1_ESM.pdf-1-Zinc-dependent_cell_death

Genes (43): CD70, BMF, CHAC1, CASP10, CD27, CDIP1, CCAR2, CAAP1, CAV1, CD5, BOK, BIRC6, BECN1, BMP4, CASP9, CIB1, BLOC1S2, CEBPB, CD74, BRSK2, CD14, CHEK2, CHCHD10, CD24, CD38, CASP5, CASP8, CASP4, CD28, CD3E, CDKN2D, BMP5, CASP2, CD44, BIK, BNIP3L, BID, CCK, CFLAR, CASP1, CASP3, CASP8AP2, CASP12
Column: 41598_2025_87982_MOESM1_ESM.pdf-2-BDNF

Genes (33): NQO1, ZEB1, NOX1, PROM2, SLC40A1, NCOA4, LPCAT3, KEAP1, PTGS2, SLC11A2, STEAP3, RPL8, PCBP1, SLC1A5, OTUB1, SLC39A14, SQLE, PCBP2, TF, PGD, TP53, NFE2L2, SLC7A11, PHKG2, SLC3A2, SLC39A8, SAT2, NFS1, TFRC, PEBP1, VDAC2, PRNP, VDAC3
Column: 41598_2025_87982_MOESM1_ESM.pdf-2-IREB2

Genes (45): ERN1, CDK5R1, CLEC16A, DDIT3, EP300, FBXL2, DDRGK1, EPM2A, EIF2AK4, DHRSX, EIF4G2, DAPK1, CASP3, DAPK3, CDC37, ELAPOR1, EXOC8, CDK5, DEPDC5, CTTN, EXOC1, DRAM2, FBXW7, CPTP, ERCC4, CTSA, EIF4G1, CISD2, DEPP1, CSNK2A2, FEZ1, CAPNS1, CASP1, DCN, CAPN1, DAPL1, DAP, DRAM1, CLU, CHMP4B, EXOC4, CHMP4A, CLN3, FBXO7, DAPK2
Column: 41598_2025_87982_MOESM1_ESM.pdf-2-CAMKK2

Genes (47): CHMP4A, CYBB, TLR4, SQSTM1, CHMP2B, NLRP3, TYK2, JAK1, TNFAIP3, SHARPIN, VDAC3, FAF1, BIRC2, MLKL, CHMP5, PGAM5, PPID, TRAF5, CHMP1A, JAK3, STAT5A, EIF2AK2, VDAC2, STAT5B, DNM1L, BIRC3, RBCK1, STAT1, SPATA2, VPS4A, STAT2, STAT6, IL33, CHMP4B, CYLD, CHMP2A, HMGB1, CHMP6, RIPK3, SMPD1, PYCARD, RNF31, PLA2G4A, STAT4, FTL, CHMP7, ZBP1
Column: 41598_2025_87982_MOESM1_ESM.pdf-2-SLC25A4S

Genes (46): TSHZ1, CTSE, TSLIG3A, GALNS, CTNS, CHGA, GALC, GATA2, CTSO, CLTA, CLTB, CTSH, DNASE2B, GAB2, CPLX2, CLTCL1, CLN5, CTSF, CLU, CD164, FER, CTSL, CTSB, CTSA, CLNK, CTSK, CTSD, CTSS, CD84, FOXF1, CD63, FLCN, CLN3, CTSZ, FGR, FTH1, DEF8, FTL, CTSV, FES, CTSC, CD68, ENTPD4, CTSW, CD300A, DNASE2
Column: 41598_2025_87982_MOESM1_ESM.pdf-2-CBL

Genes (45): DIDO1, DIABLO, CSNK2A1, DAPL1, DDX47, DAXX, CYLD, CTNNA1, DAP, DNAJA1, CUL3, DCC, CRH, CTTN, DEPTOR, CTH, CUL5, COL2A1, DDIAS, DAB2IP, DAP3, CRADD, CTSC, DDX3X, DDX5, CRIP1, COA8, CUL2, DAPK3, DAPK1, DDIT4, CLU, CYP1B1, CX3CR1, DEDD, DEDD2, DDIT3, CSF2, CREB3, CSNK2A2, DBH, CX3CL1, DELE1, DAPK2, CUL4A
Column: 41598_2025_87982_MOESM1_ESM.pdf-3-CIDEB

Genes (47): IRGM, KEAP1, HSPA8, FTH1, GNAI3, GPSM1, HSP90AA1, FLCN, GPR137B, GSK3A, IKBKG, HSPB8, IFNG, IL10, KAT8, FOXK2, HTR2B, HERC1, GPR137, KAT5, KIF25, KDR, HIF1A, HMGB1, FOXO1, HAX1, GFAP, IL4, GATA4, FOXK1, HMOX1, ITPR1, FTL, HUWE1, HTT, FZD5, HTRA2, GAPDH, IL10RA, HGF, HDAC6, FYCO1, KDM4A, IFI16, HSPB1, GOLGA2, GBA1
Column: 41598_2025_87982_MOESM1_ESM.pdf-3-FEZ2

Genes (47): IDUA, GGA2, GCC2, HPS6, GGA3, GUSB, KXD1, HYAL1, GLB1, LYN, IGF2R, MAP1LC3A, IL4R, HDAC6, HEXB, LIPA, GNPTG, HSPA8, KIF1B, GM2A, MAN2B1, LGALS9, GNS, MANBA, LAMP3, IDS, LAMP1, LRRK2, HGS, LAT, LAMTOR1, KIT, GLA, LAT2, LAPTM4A, IL13, HEXA, LAMP2, LAPTM4B, LAPTM5, MAP6, HMOX1, LGMN, IL13RA2, GNPTAB, GGA1, HGSNAT
Column: 41598_2025_87982_MOESM1_ESM.pdf-3-GBA

Genes (49): FAIM, FAS, ERP29, FGA, E2F2, FGB, ERBB3, FHIT, ELL3, FAIM2, EYA3, FAM162A, DPF2, FIGNL1, EPO, FASLG, EYA2, FNIP2, EIF2AK3, EP300, ERN1, ERN2, E2F1, FASTK, GATA1, FGFR3, FBXW7, DYRK2, FIS1, FBH1, ERCC6, G0S2, EPHA2, EDA2R, FXN, FYN, EYA4, FADD, ERO1A, EYA1, FGFR1, GATA4, FZD9, ENO1, FGF10, FAF1, GABARAP, FEM1B, FGG
Column: 41598_2025_87982_MOESM1_ESM.pdf-4-DNM1L

Genes (45): LAMP2, LAMTOR5, MTMR9, MAPT, MEFV, NLRP6, KLHL3, MFSD8, MAP1LC3B, MAP1LC3C, LACRT, MFN2, NOD1, LEP, LGALS8, MTM1, MTMR8, LAMP3, LAMTOR4, MT3, MTDH, MET, LZTS1, LARP1, MLST8, MAP1LC3A, MID2, MAPK8, MAP3K7, LAMTOR2, NPC1, LRSAM1, NCOA4, NOD2, LAMTOR1, MAPK15, MTMR3, LRRK2, LAMP1, LAMTOR3, NEDD4, MTMR4, MTOR, MAPK3, LEPR
Column: 41598_2025_87982_MOESM1_ESM.pdf-4-KLHL22

Genes (47): NAGA, PLEKHM1, PSAP, PDPK1, PIK3CD, SLC11A1, PTGDS, PIK3C3, NCOA4, SLC11A2, PLA2G3, RAB3A, RUBCNL, MILR1, SNAPIN, NEU1, NPC1, PIP4K2B, SGSH, RAB34, PIP4P1, SNAP23, MYH9, NEDD4, NAGPA, SCARB2, PPT2, S100A13, PPT1, RAC2, NR4A3, NPC2, PLEKHM2, NAGLU, MT3, SMPD1, MRGPRX2, NAPSA, SLC17A5, PLA2G15, SNX4, PTGDR, RAB7A, PIK3CG, NDEL1, PIP4K2A, SNX16
Column: 41598_2025_87982_MOESM1_ESM.pdf-4-MCOLN1

Genes (47): GDNF, GNAI3, HERPUD1, IL12A, HMGB2, IGF1, IFI27L1, IFNG, GSK3B, HIF1A, HYOU1, HIP1, HIPK1, HNRNPK, GFRAL, IFNB1, HYAL2, HRAS, HSPA1A, GPX1, GSTP1, HGF, ICAM1, HSPA1B, HIP1R, HINT1, HSPB1, GRINA, GSKIP, GSDME, IFI27, GHITM, IFI27L2, GZMB, GPER1, IL19, HMOX1, GNAI2, HDAC1, GSK3A, IFI16, IKBKE, HIPK2, HTT, HTRA2, GGCT, HRK
Column: 41598_2025_87982_MOESM1_ESM.pdf-5-GCLM

Genes (49): RAB39B, PRKAA2, NUPR1, PIK3CB, RAB7A, RB1CC1, PRKAB1, PTPN22, PIP4K2C, PIK3CA, ORMDL3, PRKAG3, PHB2, PLK2, RALB, PIP4K2B, PRKN, PARK7, OPTN, POLDIP2, QSOX1, PRKAG1, RAB3GAP2, RETREG3, PINK1, NRBP2, PIM2, PRKAA1, RAB8A, PLEKHF1, PRKD1, RHEB, PIK3C2A, PRKAB2, PIP4K2A, PRKAG2, RAB3GAP1, PHF23, PLK3, PIK3C3, PYCARD, RETREG1, PRKACA, OSBPL7, PIK3R2, PSAP, PAFAH1B2, RASIP1, PJVK
Column: 41598_2025_87982_MOESM1_ESM.pdf-5-NPRL2

Genes (20): TPP1, VAMP8, SYTL4, SUMF1, TFEB, VPS33B, ZFYVE16, TMEM106B, STXBP1, TCIRG1, VPS33A, SPAG9, SPHK2, UNC13D, VPS4A, SYK, SQSTM1, SORT1, VAMP7, STXBP2
Column: 41598_2025_87982_MOESM1_ESM.pdf-5-SORL1

Genes (49): ITPRIP, IL33, INHBB, INHBA, LY96, JAK2, MELK, KITLG, IL6R, MAPK8IP2, MAP3K5, ITGAV, MAPK7, ITM2C, MADD, IL4, MAPK9, IL20RA, MAP2K5, MAZ, JUN, ITPR1, MCL1, INCA1, INS, MARCHF7, ING2, LCK, MDM2, LTBR, JMY, LGALS12, KRT18, ITGA6, MFF, MAPK8, MAGEA3, IVNS1ABP, KDM1A, LRRK2, IL1B, ING5, IL7, KRT8, IL2, LGALS3, MAPK8IP1, ITGAM, MAEL
Column: 41598_2025_87982_MOESM1_ESM.pdf-6-IL1A

Genes (48): SH3GLB1, STBD1, SCFD1, STAT3, SCOC, TBC1D14, MTCL2, SREBF2, SNX6, RPTOR, SQSTM1, ROCK1, TAB2, RUFY4, SNX5, RUBCN, SVIP, STK11, RNF5, RRAGA, SIRT1, SIRT2, MTCL3, SUPT5H, RRAGC, SESN3, SESN2, RRAGD, STING1, SH3BP4, SESN1, SNCA, SREBF1, SEC22B, SPTLC1, RNF152, RRAGB, SYNPO2, SNX32, TAB3, SLC38A9, RMC1, STUB1, TBC1D25, SPTLC2, RNF41, SNRNP70, SMCR8
Column: 41598_2025_87982_MOESM1_ESM.pdf-6-RIPK2

Genes (37): NDUFA13, MPV17L, NUPR1, OPA1, MSH6, NANOS3, MUC1, MLH1, NONO, NFE2L2, NGFR, NOX1, NGF, NCK2, MSH2, NR4A2, NOS3, MSX1, NME5, NMT1, MMP9, NOC2L, MLLT11, MKNK2, NDUFS3, NKX3-1, MUL1, MOAP1, NCK1, FSTL1, MYBBP1A, NLE1, NOG, NACC2, MNT, NFATC4, NBN
Column: 41598_2025_87982_MOESM1_ESM.pdf-7-MIF

Genes (45): UBQLN4, TMEM59, TMEM39A, TOMM7, TP53INP2, TPCN2, TRIB3, TRIM68, TRIM65, TRIM6, TRIM8, TRIM13, UFL1, TEX264, TRIM27, TP53INP1, USP33, TRIM22, TMEM150C, USP10, TMEM39B, TRIM21, TMEM150A, UCHL1, TIGAR, TICAM1, TP53, TPCN1, USP13, UBA5, TRIM5, TSPO, TRIM34, TRIM14, USP30, TLK2, TMEM150B, TSC2, TRIML2, UFC1, UFM1, TREM2, ULK1, TRIML1, TFEB
Column: 41598_2025_87982_MOESM1_ESM.pdf-7-TBK1

Genes (48): PARP1, POLB, PPP1CA, PDCD6, PPIA, PDCD5, PML, POU4F1, PPP3CC, PIH1D1, PRDX2, PEA15, PCGF2, PHLDA3, PRELID1, PPP2R1B, PARP2, PPP1R15A, PPIF, PARK7, PDPK1, PPM1F, PAK5, PMAIP1, PELI3, PLEKHF1, PDK1, PPARD, PLAUR, PF4, POU4F2, PAWR, PDIA3, PIAS4, PDCD10, PIK3R1, P4HB, PPP1R13B, PINK1, PAK2, PDK2, PPP3R1, P2RX7, PIDD1, PERP, PLAGL2, PDX1, PHIP
Column: 41598_2025_87982_MOESM1_ESM.pdf-8-P2RX4

Genes (16): VPS26B, WRAP73, VPS26A, WAC, UVRAG, WASHC1, ZKSCAN3, WIPI2, WDR24, WDR41, WDR81, ZMPSTE24, WDR6, WDFY3, VPS35, ZC3H12A
Column: 41598_2025_87982_MOESM1_ESM.pdf-8-USP36

Genes (48): RTKN2, PTPN1, S100A9, PRKN, PTH, RET, RB1CC1, RTL10, RIPK1, RHOT1, RPS7, S100A8, RELA, RB1, RAF1, RBCK1, TRIM69, RNF41, PSME3, RPL26, PRKDC, QARS1, PRKRA, PTGIS, PTPRC, PSEN1, SCG2, RFFL, RHOT2, RPS3, PTPN2, SCRT2, PSMD10, PYCARD, PTPMT1, RRP8, RNF186, PRKCD, RPL11, PRODH, RIPK3, SELENOK, RACK1, SCN2A, RPS27L, RPS6KB1, RNF183, PTEN
Column: 41598_2025_87982_MOESM1_ESM.pdf-9-PRKCA

Genes (45): STX4, SORT1, STK11, SH3RF1, TFDP1, SKIL, SST, TCF7L2, SHH, SGPP1, SRPX, SOD2, SLC25A5, STK4, STYXL1, SNAI1, STK3, SFPQ, STK24, SRC, SHISA5, STRADB, SSTR3, SEPTIN4, SFN, STK25, SGPL1, TAF9B, SNAI2, SERINC3, SIAH1, NHERF1, SGMS1, SERPINE1, SIAH2, SP100, SOD1, TERT, SLC35F6, SENP1, SIVA1, SFRP1, TAF9, SNW1, SFRP2
Column: 41598_2025_87982_MOESM1_ESM.pdf-10-SELENOS

Genes (47): TNFAIP3, TRIM32, TM2D1, TP73, TMEM14A, TPT1, TIMP3, TMBIM6, TNFRSF25, TXNDC12, TRAP1, TMEM109, TPD52L1, TMC8, THBS1, TICAM1, TNFRSF1A, TNFRSF1B, TNFSF10, TNFRSF10B, TNFRSF10A, TOPORS, TRAF1, TRAF2, TP53, TYROBP, TNFRSF12A, TMBIM1, TICAM2, TMEM161A, TP53BP2, TP63, TRIB3, TMEM102, TMEM117, TGFB2, TNFSF12, TIMM50, TNFRSF10C, TLR4, TRIAP1, TGFBR1, TRAF7, TRIM39, TLR3, TGFB1, TNF
Column: 41598_2025_87982_MOESM1_ESM.pdf-11-TFDP2

Genes (31): ZC3HC1, URI1, YWHAB, ZSWIM2, WNT4, ZMYND11, UBQLN1, UMOD, YWHAG, UBE2K, UBB, ZNF205, WDR35, VDAC2, USP47, YBX3, WWOX, ZNF385B, ZNF385A, ZDHHC3, UNC5B, YWHAH, VNN1, UBE4B, YWHAQ, YWHAE, YWHAZ, USP28, XBP1, YAP1, ZNF622
Column: 41598_2025_87982_MOESM1_ESM.pdf-12-UACA

Genes (53): AP1S2, HYAL1, CYBB, BNIP3, FEZ1, ABCB9, AP1S1, CDK5R1, CTSS, FGR, CLU, GAB2, ACP5, GAPDH, CAMP, BTK, MAP1LC3C, CTSH, MMP1, ATP6V1C2, DRAM1, DCN, ATP10B, GATA2, HSPB8, LAPTM4B, KDR, CDKN2A, ADRB2, LRRK2, MEFV, CASP1, LIPA, LEP, MAPT, LAMP3, DNASE2B, CD68, LAT2, LEPR, EPM2A, GCSH, DAPK2, DAPK1, LAPTM5, ADRA1A, ITPR1, MAP6, CTSW, FOXF1, GFAP, HGF, FOXO1
Column: 41598_2025_87982_MOESM1_ESM.pdf-13-Symbol

Genes (26): RASIP1, SLC39A11, SLC11A1, SLC39A4, SLC30A8, SLC7A11, PTGDS, UCHL1, NR4A3, NUPR1, TMEM150B, SESN1, RUFY4, PADI4, SLC39A5, UNC13D, PRKD1, TRIB3, PIK3CG, SLC39A8, SNCA, SLC30A2, NAPSA, SYNPO2, PLA2G3, PDLIM1
Column: 41598_2025_87982_MOESM1_ESM.pdf-14-MYH10

Genes (49): LAPTM5, BTK, LAMP3, HGF, UCHL1, EPM2A, PIK3CG, CTSW, FGR, UNC13D, SLC39A11, CLU, CYBB, DNASE2B, ADRA1A, CTSH, TRIB3, MAP1LC3C, DAPK2, DRAM1, HSPB8, NUPR1, AP1S1, LRRK2, SLC39A8, MAP6, DCN, LIPA, MMP1, MAPT, CAMP, KDR, CDK5R1, PLA2G3, ITPR1, ACP5, GAPDH, SESN1, NAPSA, SYNPO2, FOXF1, PTGDS, GAB2, FEZ1, CTSS, RUFY4, GATA2, ADRB2, SLC7A11
Column: 41598_2025_87982_MOESM1_ESM.pdf-15-Symbol

Genes (30): CASP1, MEFV, FOXO1, NR4A3, MYH10, GCSH, SLC30A8, PDLIM1, SLC11A1, LAPTM4B, SLC39A5, HYAL1, SNCA, TMEM150B, ATP6V1C2, SLC39A4, CD68, CDKN2A, PADI4, ATP10B, PRKD1, GFAP, BNIP3, AP1S2, LEPR, LAT2, ABCB9, LEP, SLC30A2, RASIP1
Column: 41598_2025_87982_MOESM1_ESM.pdf-16-DAPK1

Genes (68): PAK1, NOD1, PARP1, CDAN1, GLS2, ITGB4, CCNB2, FOSL1, GLS, DLAT, RUBCNL, NLRP2, CDKN2A, BMAL1, NCOA4, ENTPD2, DDIT4, BUB1B, RRM2, EIF2S1, PDHA1, CENPW, MYOZ1, MTF1, TLR4, CDH2, ITGA8, LAMB3, EMC6, E2F7, CAV1, HMGA1, EIF2AK3, HSP90AA1, DLST, TIMP1, NLRP1, PANX1, CCNE1, SRGAP1, ACSL3, HERPUD1, NLRP7, DLD, GLI2, CISD1, GFRA3, PLAT, ZSCAN5B, CDC20, LIPT1, ITGA6, FGF2, SLC2A1, BARX1, PEBP1, CLDN2, PLK1, OR2A7, LPIN1, FGA, PPARG, ANGPTL4, CASP6, DBT, YWHAH, RELA, KHDRBS2
Column: 41598_2025_87982_MOESM1_ESM.pdf-19-ENSEMBL

Genes (71): CYCS, ALOX15, EEF1A1, CX3CL1, CX3CR1, TLR3, ATP5MC3, NAIP, FADD, TMEM163, CACYBP, HGF, PDX1, PDHB, MSX1, CDKN3, HJURP, TCF19, PSAP, BMAL2, PEBP1, LPL, NCOA4, GPX2, TROAP, YWHAG, CDC7, EMC2, GPRIN1, UBE4B, KRT18, GLS2, CISD1, ANLN, EIF5A, TNS4, RNASEH2A, PLK3, PRC1, NOD1, TRIP13, PRKCD, CLDN2, C4BPA, DKK1, GPR37, PGD, HLF, TNNT1, CDH17, ANKRD29, PHKG2, NOX1, PDHA1, BMP5, KRT8, ACSL3, KIF20A, GSTA1, RFC4, NLRP1, KLK11, UBE2S, GLS, ALOX12B, FOSL1, MTF1, NFS1, PIM2, DLAT, NLRC4
Column: 41598_2025_87982_MOESM1_ESM.pdf-20-KRT6A

Genes (66): NCOA4, UBE4B, YWHAG, MSX1, EMC2, PDX1, NLRC4, EEF1A1, BMP5, CX3CL1, GLS, NAIP, NOD1, RFC4, LPL, ATP5MC3, TMEM163, GLS2, CX3CR1, UBE2S, PDHA1, ANKRD29, CDH17, TNS4, NOX1, HGF, KRT18, PHKG2, TRIP13, PRC1, DLAT, TLR3, FOSL1, ALOX12B, PIM2, CISD1, NFS1, DKK1, MTF1, GSTA1, HJURP, CLDN2, RNASEH2A, ALOX15, GPR37, GPRIN1, KLK11, TROAP, PGD, C4BPA, HLF, PDHB, NLRP1, PLK3, FADD, GPX2, KIF20A, PSAP, PEBP1, TCF19, CDC7, PRKCD, TNNT1, CDKN3, KRT8, ACSL3
Column: 41598_2025_87982_MOESM1_ESM.pdf-20-ENSG00000205420

Genes (64): PGD, ANGPTL4, FSCN1, BIRC3, KRT6A, KCNF1, H2AX, GCLC, CAV1, FBN2, ENO1, FLT3, PYGB, CCT3, MACROH2A2, SFTPC, CYCS, KIAA0319, CASP9, PHKG2, ELF5, EIF2S1, TLR4, ALOX15, HMGA2, NOD1, GPX3, PEBP1, DDIT4, TFAP2A, ALOX12B, CHMP2A, DLGAP5, ACSL3, HLF, FLNC, AHNAK2, GJB3, NLRC4, KRAS, RRM2, ACSL4, GDF15, CISD1, IGF2BP3, RELA, SLC1A4, NCOA4, SLC7A11, CA9, NLRP1, SCD, SERPIND1, GSS, C1QL1, CYP4B1, BAK1, ZNF493, MS4A1, ABCC2, IFNAR2, LIFR, IL1A, SLC2A1
Column: 41598_2025_87982_MOESM1_ESM.pdf-21-PPM1M

Genes (21): MACROH2A2, TLR4, IL1A, GDF15, EIF2S1, PHKG2, DDIT4, H2AX, SLC1A4, ACSL3, RELA, FLT3, ALOX12B, CISD1, RRM2, BIRC3, PYGB, CA9, KRAS, IFNAR2, SLC2A1
Column: 41598_2025_87982_MOESM1_ESM.pdf-21-Unnamed_0

Genes (61): RIPK3, CDKN3, GJB3, PIK3R1, SLC2A1, EIF2AK3, C1QTNF7, NDRG2, PAK1, BTG2, F2, PTGES3, G6PD, PGPEP1, SERPINB5, BCL2L10, CLEC3B, S100P, NLRC4, BAK1, ITGAV, NOD1, CASP9, GSTA1, PLCG1, ANKRD29, KRT6A, PEBP1, NPAS2, PLK1, AMT, MS4A15, BRCA2, TLR2, RPS6KA1, HMGB1, TMT1A, CX3CL1, CYCS, RHOV, OGT, XRCC5, NMUR1, TLR4, RPE, TLE1, GLS2, LDHA, TNFRSF1A, ITGB4, NLRP1, IKZF3, MS4A1, MLKL, GOLM1, DNAAF9, FKBP4, TRAF2, EPS8L3, GPX3, KRT18
Column: 41598_2025_87982_MOESM1_ESM.pdf-22-TUBE1; 41598_2025_87982_MOESM1_ESM.pdf-22-ENSG00000074935

Paper: PMC11825851
